Gene lists read by software from the paper's tables and supplementary files (Rummagene). Names were converted to human gene symbols, whatever the organism studied; row order is not kept.

Genes (7): ARPC3, BAZ1A, DOCK2, H3-3A, MAP3K1, PABPC1, PAK1
Column: fendo-13-944751.nxml--Gene_name
Caption: were positively correlated and 5 genes were negatively correlated with calcification paradox risk ( **Table 3**)  Calcification paradox-related genes based on the LASSO algorithmARPC3BAZ1ADOCK2H3F3AMAP3K1PABPC1PAK1

Genes (130): ACTA2, ACTB, ACTC1, ACTG2, ACTN1, ACTN4, ADIRF, AEBP1, AGT, ANXA1, APOE, ASPN, ATF3, C11orf96, CCN2, CCND1, CFH, CLU, CNN1, COL12A1, COL14A1, COL16A1, COL18A1, COL1A1, COL1A2, COL3A1, COL4A1, COL4A2, COL6A1, COL6A2, COL8A1, COXFA4, COXFA4L2, CRIM1, CRYAB, CSRP1, CSRP2, CST3, CTHRC1, CYTL1, DPT, ECRG4, EDIL3, EFEMP1, ELN, ESAM, F2R, FBLN1, FGL2, FILIP1L, FLNA, FN1, FRZB, FSTL1, GAS6, GMDS, GSN, HSP90AA1, HSP90B1, HSPA1A, HSPA1B, HSPA5, HSPB1, ID4, IGFBP3, IGFBP5, IGFBP6, IGFBP7, ITGA1, ITGA8, KRT17, KRT18, KRT8, LAMB2, LMO2, LPP, LTBP1, LTBP2, LTBP3, LTBP4, LUM, MAP1B, MCAM, MFAP4, MGP, MYH10, MYH11, MYL9, MYO1D, NBL1, NEXN, NOTCH3, OMD, PAM, PDE5A, PDLIM3, PDLIM7, PLN, PLPP1, PLXDC2, POSTN, PPP1CB, PPP1R12B, PPP1R14A, PRSS23, PTMA, RAB32, RAMP1, RGS5, RPLP1, S100A10, S100A4, SERPINE1, SOD3, SOST, SPARC, SPARCL1, SUCNR1, SYNPO2, TAGLN, THBS2, THY1, TIMP1, TIMP2, TNFRSF11B, TNFRSF12A, TPM1, TPM2, TPPP3, VCAN
Column: Table_4.xlsx-towards_osteoblast_like_SMC-Supplementary_table_4a_BEAM_analysis_at_node_5_of_SMC_pseudotime_trajetory_tree_towards_osteoblast_like_SMC
Caption: intersection of maintaining the typical phenotype or converting to the osteogenic phenotypes(BEAM result in **Supplementary Table 4**)  Click here for additional data file

Genes (133): ACTA2, ACTB, ACTC1, ACTG2, ACTN1, ACTN4, ADIRF, AEBP1, AGT, APOE, ARID5B, ASPN, ATF3, BCAM, BGN, C11orf96, C12orf75, C1R, C1S, CALD1, CAVIN1, CAVIN3, CCDC80, CCN2, CD9, CFH, CNN1, COL14A1, COL18A1, COL1A1, COL1A2, COL3A1, COL4A1, COL6A1, COL6A2, COL6A3, COL8A1, COXFA4, COXFA4L2, CRIM1, CRYAB, CSRP1, CSRP2, CST3, DCN, DNAJB4, DPT, DSTN, ESAM, FBLN1, FBLN2, FBXO32, FGL2, FILIP1L, FLNA, FMOD, FN1, GEM, GJA1, GSN, HSP90AA1, HSPA1A, HSPA1B, HSPA5, HSPB1, HSPB7, ID4, IGFBP3, IGFBP4, IGFBP6, ITGA8, KRT17, KRT18, KRT8, LHFPL6, LMCD1, LPP, LUM, MAP1B, MBNL1, MCAM, MFAP4, MGP, MT2A, MYH10, MYH11, MYL6, MYL9, MYLK, NEXN, NNMT, PCOLCE, PCOLCE2, PDGFRB, PDLIM3, PDLIM5, PDLIM7, PLAC9, PLN, POSTN, PPP1R12B, PPP1R14A, PXDC1, RAB32, RAMP1, RGS5, RPLP1, S100A10, S100A4, SERPINE1, SOD3, SORBS2, SOST, SPARC, SPARCL1, SPINT2, SPRY1, STK38L, SYNPO2, TAGLN, TCEAL4, THBS2, THY1, TIMP1, TINAGL1, TNFRSF11B, TNFRSF12A, TNS1, TPM1, TPM2, UACA, VIM, WTIP
Column: Table_4.xlsx-towards_fibroblast_like_SMC-Supplementary_table_4b_BEAM_analysis_at_node_5_of_SMC_pseudotime_trajetory_tree_towards_fibroblast_like_SMC
Caption: intersection of maintaining the typical phenotype or converting to the osteogenic phenotypes(BEAM result in **Supplementary Table 4**)  Click here for additional data file

Genes (81): A2M, ADAM15, ALOX5AP, APOE, APP, BGN, BMP4, BMP6, C1QA, C1QB, C3, CCN1, CCN2, CD14, CD34, CFH, COL14A1, COL18A1, COL1A1, COL1A2, COL3A1, COL4A1, COL4A2, COL5A1, COL5A2, COL6A1, COL6A2, COL6A3, COL8A1, CP, CXCL12, EDIL3, EFEMP2, F13A1, FBN1, FN1, GAS6, GDF7, HLA-DRB1, HLA-E, HSPG2, ICAM2, ICAM3, IL18, IL1B, INHBA, JAG1, LAMA4, LAMB1, LGALS3BP, LGALS9, LTBP1, LTBP3, MDK, MFGE8, MMP2, NAMPT, PDGFA, PDGFD, PGF, PLAT, PLAU, PODXL, PSAP, PTGS2, SEMA3F, SERPINA1, SERPINE1, SERPINE2, SERPING1, SLPI, SORBS1, TFPI, TGM2, THBS1, THBS2, TNF, TNFSF10, VCAN, VIM, VWF
Column: Table_6.xlsx-lr-Supplementary_table_6_LR_interaction_in_atherosclerosis
Caption: macrophages, including C1QB, C3, and CD14 ( Figure 7C , LR interaction listed in **Supplementary Table 6**)  Click here for additional data file

Genes (47): ACKR3, ALOX5, AQP1, AXL, BMPR2, C3AR1, C5AR1, CAV1, CD4, CD44, CD48, CD74, CD93, CXCR4, ENG, FLT1, HAVCR2, IL1R1, INSR, ITGA1, ITGA5, ITGA6, ITGA8, ITGB1, ITGB2, ITGB4, ITGB5, KLRD1, LRP1, LY96, MRC2, NOTCH3, NRP1, NRP2, PDGFRB, PLAUR, PTPRB, SDC2, SELL, SELP, SIRPA, SLC40A1, SLC45A3, SORL1, SORT1, TNFRSF11B, TNFRSF1B
Column: Table_6.xlsx-lr-Unnamed_1
Caption: macrophages, including C1QB, C3, and CD14 ( Figure 7C , LR interaction listed in **Supplementary Table 6**)  Click here for additional data file

Genes (597): A2M, ABCA8, ACADVL, ACTA2, ADAM28, ADAMDEC1, ADAMTS9, ADARB1, ADCY3, ADCY4, ADIRF, ADM, AFDN, ALCAM, ALDH6A1, ALPL, ANGPT1, ANGPTL2, ANKH, ANKRD36, ANKRD36C, ANKRD50, ANXA1, ANXA2, APLNR, APOB, APOC1, APOD, APOE, APOL1, APP, ARHGEF10, ARHGEF19, ARID5B, ARL4C, ATP5MC3, B2M, BAMBI, BASP1, BCL6, BGLAP, BGN, BPIFB1, BST2, BTF3, BTG1, C1R, C1S, C1orf122, C2, C5orf15, C7, CA1, CADM1, CALR, CALU, CAPZB, CAST, CAV1, CAV2, CCDC80, CCL2, CCN2, CCN5, CCND1, CD151, CD36, CD4, CD63, CD81, CD9, CD99, CDC42EP3, CDH15, CDH2, CEBPA, CEBPB, CEBPD, CEMIP2, CES1, CFD, CHI3L2, CHL1, CHRDL1, CHST2, CKB, CLDN11, CLEC11A, CLEC3B, CMTM8, CNTNAP2, COL12A1, COL13A1, COL14A1, COL18A1, COL3A1, COL4A1, COL4A2, COL5A2, COL6A1, COL6A2, COL6A3, COL8A1, COLEC12, COMT, CP, CPE, CPNE2, CPXM1, CRISPLD1, CRISPLD2, CSAD, CSF1, CSPG4, CST3, CTSC, CTSD, CTSL, CTSO, CTSS, CXCL12, CXCL14, CXCL16, CYB5A, CYB5R3, CYBA, CYGB, CYP1B1, CYP26B1, DAPK2, DCN, DDX5, DEGS1, DENND2B, DEPP1, DIPK2A, DLC1, DLX5, DLX6, DMD, DMPK, DNAJC15, DPT, DPYSL3, DUSP1, DYNC2H1, EBF3, EDNRB, EEF1A1, EEF1B2, EEF1D, EEF2, EFEMP1, EFEMP2, EGR1, EIF4G3, EMC7, EMILIN1, EML4, EMP1, EMP3, ENDOD1, ENG, ENPEP, ENPP1, ENTPD1, EPB41L2, EPHX1, ERP44, ESM1, EXOC3L4, EZR, FAM20C, FAT1, FAU, FBLN1, FBLN5, FBN1, FBXO32, FCGRT, FGF7, FGFR1, FHL1, FHOD1, FILIP1, FMO2, FMO3, FMOD, FN1, FOS, FOSB, FOXC2, FRMD4A, FRMD4B, FRZB, FSTL1, FTH1, FTL, FZD1, FZD5, FZD8, G0S2, GABRE, GAS6, GAS7, GFRA1, GGT5, GLB1, GLDN, GLT8D2, GLUL, GMDS, GOLGB1, GPM6B, GPX8, GSN, H1-0, H3-3B, HBA1, HBA2, HES4, HK2, HLA-A, HLA-B, HLA-C, HLA-E, HNMT, HOMER2, HP, HSP90AB1, HSP90B1, HSPA5, HSPA8, IBSP, IFI27, IFI6, IFITM1, IFITM2, IFITM3, IFNGR1, IGFBP2, IGFBP3, IGFBP4, IGFBP6, IGFBP7, IL32, IL34, IL6ST, INHBA, INSC, INTU, IRX3, ISG15, ISLR, ITGA10, ITGA11, ITGA8, ITGB1, ITGB2, ITGB5, ITIH5, ITM2B, JUN, JUNB, KCTD12, KDELR2, KITLG, KLK4, LAPTM4A, LBP, LEPR, LEPROT, LGALS1, LGALS3BP, LHFPL6, LIFR, LIMA1, LIMCH1, LIMD2, LITAF, LMAN2, LMO7, LPL, LRP4, LRP5, LRRC15, LRRC4C, LSP1, LTBP1, LTBP2, LUC7L3, LUM, LY6E, MACF1, MAN1C1, MANF, MAP1B, MAP4K4, MARCKS, MARCKSL1, MDK, MEF2C, MEGF10, MGMT, MGP, MGST1, MICALL2, MLEC, MMP13, MMP16, MRC2, MRPS6, MT-ATP6, MT-CO1, MT-CO2, MT-CO3, MT-CYB, MT-ND1, MT-ND2, MT-ND3, MT-ND4, MT-ND4L, MT-ND5, MX2, MYDGF, MYH10, N4BP2, NABP1, NACA, NAV2, NBL1, NCAM1, NCAM2, NCKAP5, NDNF, NFKB2, NFKBIA, NGFR, NICOL1, NID1, NLGN4X, NNMT, NOP53, NOTCH3, NPC2, NPNT, NRP2, NRXN3, NTRK2, NTRK3, NUDT4, OCIAD1, OGN, OLFML3, OMD, OSTC, P4HB, PABPC1, PAPSS1, PARP14, PCDH18, PCDH9, PDGFD, PDIA3, PDIA6, PEAK1, PFDN5, PGRMC1, PHF3, PLAAT4, PLEKHS1, PLP2, PLPP1, PLPP3, PNPLA2, POLR2L, PPDPF, PPIB, PPP1CB, PPP1R14A, PPP1R3B, PRDX4, PRELID1, PRKAR2B, PRKCSH, PRRX1, PSENEN, PSIP1, PSMB8, PSMB9, PSME2, PTGDS, PTGIS, PTH1R, PTN, PTPRD, PTX3, PYGL, RACK1, RAI14, RARRES1, RARRES2, RBMS1, RBMS3, RBP1, RCN1, REEP5, RER1, RETREG1, RFLNB, RFTN1, RIPOR3, RNF207, RPL10, RPL10A, RPL11, RPL12, RPL13, RPL13A, RPL14, RPL15, RPL18, RPL18A, RPL19, RPL21, RPL22, RPL23, RPL23A, RPL24, RPL26, RPL27, RPL27A, RPL28, RPL29, RPL3, RPL30, RPL31, RPL32, RPL34, RPL35, RPL35A, RPL36, RPL36A, RPL37, RPL37A, RPL38, RPL39, RPL4, RPL41, RPL5, RPL6, RPL7, RPL7A, RPL8, RPL9, RPLP0, RPLP1, RPLP2, RPN2, RPS10, RPS11, RPS12, RPS13, RPS14, RPS15, RPS15A, RPS16, RPS18, RPS19, RPS2, RPS20, RPS21, RPS23, RPS24, RPS25, RPS27, RPS27A, RPS28, RPS29, RPS3, RPS3A, RPS4X, RPS5, RPS6, RPS7, RPS8, RPS9, RPSA, RSPO3, RUNX1, RUNX2, S100A10, S100A11, S100A4, S100A6, SARAF, SCIN, SCP2, SCRN2, SDC2, SDC3, SDC4, SEC61A1, SELENOM, SEMA3C, SEMA6D, SERF2, SERPINE2, SERPING1, SERPINH1, SESN3, SFRP1, SFRP4, SFRP5, SHPRH, SLC1A3, SLC29A1, SLC39A6, SLC39A7, SLC5A3, SLC6A1, SLC7A10, SLC7A2, SLIT2, SLPI, SLX9, SMAD7, SNAI2, SOCS3, SOX4, SP7, SPP1, SRGAP1, SRGAP3, SSR4, STAT2, STOM, SUB1, SULF1, SYNE2, SYNPO2, SYT12, TBX2, TDO2, TF, TFPI, TGFB1, THBS2, THSD4, THY1, TIMP3, TIMP4, TMBIM6, TMED9, TMEM108, TMEM132C, TMEM176A, TMEM176B, TMEM50A, TMEM59, TMEM64, TMSB10, TMSB4X, TNC, TNFAIP3, TNFAIP6, TNFRSF1A, TNFSF10, TNS3, TP53I11, TPT1, TRAM1, TSC22D1, TSPAN11, TSPAN4, TUBB, UACA, UBA52, UBB, UBC, UNC5B, UQCRB, VCAM1, VCAN, VDR, VEGFC, VGLL3, VIM, VIT, VMP1, WDR86, WFDC2, WIF1, WSB1, YBX3, YIF1A, ZFP36
Column: Table_3.xlsx-node3-Supplementary_table_3a_BEAM_analysis_at_node_3_of_osteoblast_pseudotime_trajetory_tree
Caption: The differentiation trajectory was interrupted at branch nodes 2 and 3 (BEAM result in **Supplementary Table 3**)  Click here for additional data file

Genes (437): A2M, ABCA8, ACTA2, ADAM28, ADAMDEC1, ADAMTS9, ADARB1, ADCY3, ADIRF, ADM, AFDN, AGPAT2, AHSP, AKAP9, ALCAM, ALPL, ANGPT1, ANGPTL2, ANKH, ANKRD26, ANKRD36, ANKRD36C, ANXA1, APLNR, APOB, APOC1, APOD, APOE, APOL1, APP, ARGLU1, ARHGEF10, ARHGEF19, ARL6IP5, ASPA, ATP5MC3, B2M, BAMBI, BGLAP, BHLHE41, BPIFB1, BST2, BTG1, C1R, C1S, C1orf122, C2, C7, CA1, CADM1, CALR, CAV1, CAV2, CCDC80, CCL2, CCN2, CCN5, CCND1, CD151, CD36, CD4, CD63, CD74, CD81, CD9, CD99, CDC42EP3, CDH11, CDH15, CEBPA, CEBPD, CES1, CFD, CHD2, CHD9, CHL1, CHRDL1, CKB, CLDN11, CLEC11A, CLEC3B, CLSTN2, CMTM8, CMYA5, COL12A1, COL13A1, COL14A1, COL18A1, COL1A1, COL1A2, COL4A1, COL4A2, COL5A2, COL6A3, COL8A1, COLEC12, CP, CPE, CPXM1, CRISPLD1, CSF1, CSPG4, CSRP2, CTSC, CTSD, CTSS, CXCL12, CXCL14, CXCL16, CYB5A, CYBA, CYGB, CYP1B1, CYP26B1, DAPK2, DCN, DDIT4, DDX17, DEK, DENND2B, DEPP1, DIPK1C, DLC1, DLX5, DLX6, DMD, DMPK, DPYSL3, DST, EBF3, EDNRB, EEF1A1, EFEMP1, EFNB1, EGR1, EIF3E, EMP1, EMP3, ENPEP, ENPP1, ENTPD1, EPB41L2, EPHX1, ESM1, EZR, FAM111A, FAM20C, FAT1, FBLN1, FBN1, FBXO32, FCGRT, FGFR1, FHL1, FMO2, FMO3, FMOD, FN1, FOS, FOSB, FOXC2, FOXO3, FREM1, FRMD3, FRMD4B, FRZB, FSTL1, FTH1, FTL, FZD1, FZD8, G0S2, GAREM1, GAS6, GCHFR, GFRA1, GGT5, GINM1, GLDN, GMDS, GOLGB1, GPM6B, GSN, GZMK, HBA1, HBA2, HBD, HEY2, HK2, HLA-A, HLA-B, HLA-C, HLA-E, HNMT, HOMER2, HP, HSP90B1, HSPA5, IBSP, IFI27, IFI6, IFITM2, IFITM3, IGFBP2, IGFBP3, IGFBP4, IGFBP6, IGFBP7, IL32, IL34, INHBA, INSC, INSIG1, INTU, IRX3, ISG15, ISLR, ITGA10, ITGA11, ITGA8, ITGB1, ITGB2, ITGB5, ITIH5, ITM2C, JUNB, KCTD12, KLK4, KMT2A, LBP, LEPR, LEPROT, LGALS3BP, LHFPL6, LIMCH1, LITAF, LMO7, LPL, LRP4, LRP5, LRRC15, LSP1, LTBP1, LTBP2, LUC7L3, LUM, LY6E, MACF1, MAMDC2, MAN1C1, MAP1B, MAP4K4, MARCKS, MARCKSL1, MDK, MEF2C, MEGF10, MGST1, MICALL2, MLH3, MMP13, MMP16, MPHOSPH8, MRC2, MRPS6, MT-CO2, MT-ND2, MT2A, MYH10, MYO1D, N4BP2, N4BP2L2, NACA, NAV2, NBL1, NCAM1, NCAM2, NCKAP5, NCOA4, NDNF, NDUFA2, NEDD9, NICOL1, NID1, NKD2, NKTR, NLGN4X, NOTCH3, NPC2, NPM1, NPNT, NRP2, NRXN3, NTRK2, ODF2L, OGN, OLFML3, OMD, OST4, P4HB, PA2G4, PAPSS1, PCDH9, PDGFD, PDGFRA, PDIA3, PGRMC1, PLAAT4, PLEKHH2, PLIN1, PLPP3, PLXDC2, PNISR, PNN, PNPLA2, POLR2L, PPP1CB, PPP1R14A, PRDX3, PRKAR2B, PRKCSH, PRRX1, PSAP, PSIP1, PSMB9, PSME2, PTGDS, PTH1R, PTPRD, PTX3, PURA, RAI14, RARRES1, RARRES2, RBM39, RBP1, RETREG1, RFLNB, RFTN1, RIF1, RPL14, RPL32, RPL5, RPN2, RPS3A, RSRP1, RTN4RL1, RUNX1, RUNX2, S100A10, S100A11, S100A13, S100A4, S100A6, S100B, SCD, SCIN, SDC3, SDC4, SEMA3C, SERF2, SERPINE2, SERPINF1, SERPING1, SESN3, SF1, SFRP1, SFRP4, SFRP5, SIRAL2, SLC1A3, SLC29A1, SLC2A3, SLC39A14, SLC7A10, SLIT2, SLX9, SOCS3, SOX4, SP7, SPARC, SPP1, SREK1, SRGAP1, SRGAP3, STAT2, STOM, SULF1, SUN1, SYNE2, SYNPO2, SYT12, TAF1D, TBX2, TDO2, TF, TFPI, TGFB1, TGFBI, THBS2, THSD4, THY1, TIMP3, TIMP4, TMEM108, TMEM132C, TMEM176A, TMEM176B, TMEM64, TMSB10, TMSB4X, TNC, TNFAIP6, TNFRSF1A, TNFSF10, TNS3, TP53I11, TRAM1, TSPAN11, UACA, UBB, UNC5B, UQCR10, VCAM1, VCAN, VDR, VEGFC, VGLL3, VIM, VIT, WDR86, WIF1, WNT5B, ZEB2, ZFP36L2, ZNF292, ZRANB2
Column: Table_3.xlsx-node2-Supplementary_table_3b_BEAM_analysis_at_node_2_of_osteoblast_pseudotime_trajetory_tree
Caption: The differentiation trajectory was interrupted at branch nodes 2 and 3 (BEAM result in **Supplementary Table 3**)  Click here for additional data file

Genes (192): ACSL1, ADGRE5, AGTPBP1, AIF1, ALOX5, ANPEP, AOAH, AP1S2, APAF1, ARHGAP26, ARPC3, ARPC5, ARRB2, ASAH1, ASGR1, ATP6V1B2, BASP1, BAZ1A, BCL2A1, BID, BIN2, BST1, BTG1, BTK, C5AR1, CASP1, CCR1, CD1D, CD36, CD37, CD48, CD52, CD55, CD68, CD86, CDA, CEBPB, CELF2, CFP, CLEC4A, CLEC4E, CLEC7A, CMTM6, CORO1A, COTL1, CPPED1, CPVL, CSF3R, CSTA, CTSS, CYBA, CYBB, DAPP1, DMXL2, DOCK2, DUSP1, DUSP6, EFHD2, EIF1, EVI2B, FBP1, FBXL5, FCER1G, FCGR2A, FCN1, FGR, FMNL1, FOS, FOSB, FPR1, FRAT2, FTH1, FTL, GAS7, GCA, GLRX, GMFG, GPSM3, H3-3A, HCK, HCLS1, ICAM3, IER2, IER3, IFNGR2, IGSF6, IL17RA, IL1RN, IL6R, IRAK3, ITGAX, ITGB2, JUNB, LAPTM5, LCP1, LGALS2, LGALS9, LILRA1, LILRA2, LILRA5, LILRB1, LILRB2, LILRB3, LIMD2, LSP1, LST1, LTA4H, LYN, LYST, LYZ, MAP3K1, MBOAT7, MCL1, MNDA, MXD1, MYD88, MYO1F, NADK, NAMPT, NCF1, NCF2, NFKBIA, NLRP3, NUP214, OAS1, OAZ1, PABPC1, PAK1, PGD, PILRA, PLAUR, PLBD1, PLXNC1, POU2F2, PPM1F, PRKCB, PSAP, PSMB8, PTAFR, PTK2B, PTPN6, PTPRC, PTPRE, RAB11FIP1, RAB8B, RASSF2, REL, RGS19, RGS2, RPS6KA1, S100A11, S100A12, S100A8, S100A9, SAMSN1, SAT1, SDCBP, SECTM1, SELL, SERPINA1, SERPINB1, SH3BGRL3, SH3BP1, SKAP2, SLC11A1, SLC16A3, SLC2A3, SLC31A2, SNX10, SORL1, SPI1, STK38, STXBP2, TALDO1, TBXAS1, TCIRG1, THEMIS2, TKT, TLR2, TNFAIP2, TNFRSF1B, TNFSF10, TYMP, TYROBP, UBE2D1, USP15, VASP, VNN2, WARS1, WAS, ZFAND5, ZFP36
Column: Table_7.xlsx-inters-Unnamed_1
Caption: atherosclerosis patients, with a total of 192 genes ( Figure 9A , listed in **Supplementary Table 7**)  Click here for additional data file

Genes (81): ADAM28, ADAM9, ANXA1, APOB, BGN, BTLA, C1QA, CALM3, CCL4, CCL5, CCN2, CD14, CFH, COL14A1, COL1A1, COL1A2, COL3A1, COL4A1, COL4A2, COL5A1, COL5A2, COL5A3, COL6A1, COL6A2, COL6A3, COL8A1, CP, CSF1, EFEMP2, FBN1, FGF7, FN1, GZMB, HEBP1, HLA-DRB1, HSPA1A, IBSP, ICAM3, IGFBP4, IL16, IL18, ITGB3BP, KITLG, LAMA4, LAMB1, LAMC1, LGALS9, LPL, LTB, LTBP1, LTF, LY86, LYZ, MDK, MMP2, MMP9, NCAM1, NID1, PGF, PKM, PLTP, PROC, RARRES2, RSPO1, S100A8, S100A9, SELPLG, SEMA6D, SLPI, SPON2, SPP1, TF, TGFB1, THBS1, TIMP1, TNC, TNFSF13B, VCAM1, VCAN, VEGFB, VEGFC
Column: Table_5.xlsx-Sheet1-Supplementary_table_5_LR_interaction_in_osteoporosis
Caption: trajectory tree. Regarding the osteoporosis data ( Figure 7A , LR interaction listed in **Supplementary Table 5**)  Click here for additional data file

Genes (51): ABCA1, AQP1, C5AR1, CCR1, CD180, CD247, CD36, CD4, CD40, CD44, CD48, CD63, CD79A, CD93, CMKLR1, CSF1R, CXCR3, CXCR4, DDR2, ENG, EPOR, FGFR1, FPR1, FPR3, FZD8, GFRA1, HAVCR2, ITGA1, ITGA4, ITGAL, ITGAM, ITGAV, ITGB2, ITGB5, LY96, MYLK, NRP1, NRP2, PGRMC1, PLAUR, SDC2, SDC3, SELL, SLC40A1, TFR2, TFRC, TGFBR3, TLR4, TNFRSF13C, TREM2, TYROBP
Column: Table_5.xlsx-Sheet1-Unnamed_1
Caption: trajectory tree. Regarding the osteoporosis data ( Figure 7A , LR interaction listed in **Supplementary Table 5**)  Click here for additional data file

Paper: PMC9354531
